Source: Rummagene, which extracts columns of genes from supplementary tables. Genes are given as human symbols even where the study used another organism, and not in the table's order.

Genes (25): ATG14 ATG10 LAMP2 ATG4B ATG7 EPG5 ATG4A ATG3 ULK2 ATG13 AMBRA1 ATG5 MAP1LC3B ATG16L1 PIK3C3 ULK1 RB1CC1 VAMP8 ATG4C SNAP29 ATG101 STX17 UVRAG PIK3R4 ATG12
Column: bt-31-1-1.nxml--Target
Caption: in autophagosome formation in mammals, 25 of them have been knocked out in mice (**Table 1**)  In vivo genetic studies of autophagy-related genesULK1ULK2ATG13ATG101FIP200BECLIN 1ATG14VPS15VPS34UVRAGBIF-1AMBRA1LC3BATG3ATG4AATG4BATG4CATG5ATG7ATG10ATG12ATG16L1STX17SNAP29VAMP8RAB7LAMP2EPG5

Paper: PMC9810440
